Gene lists read by software from the paper's tables and supplementary files (Rummagene). Names were converted to human gene symbols, whatever the organism studied; row order is not kept.

Genes (152): A2M, ACTA2, ACTB, ADAMTS1, ADH1B, ADIRF, APOC1, APOE, B2M, BABAM2, BGN, C11orf96, C1R, C1S, C7, CALD1, CCN1, CCN2, CCN3, CD14, CD74, CD81, CEBPD, CFH, CHCHD2, COL1A1, COL1A2, COL3A1, COL4A1, COL4A2, COL6A1, COL6A2, CPB1, CRIP1, CRISPLD2, CXCL12, CYB5A, CYB5R3, CYP11A1, CYP11B1, CYP11B2, CYP17A1, CYP21A2, CYP51A1, DCN, DEPP1, DHCR24, DLK1, DSTN, EBP, EFEMP1, EGR1, EMILIN1, EPAS1, FADS1, FBLN1, FDFT1, FDPS, FDX1, FDXR, FLNA, FOS, FTH1, FTL, GBP2, GPX3, GPX4, GSN, GSTA1, HLA-A, HLA-B, HLA-DMA, HLA-DPA1, HLA-DPB1, HLA-DQB1, HLA-DRA, HLA-DRB1, HMGCR, HMGCS1, HOPX, HS6ST1, HSD3B2, HSPD1, IDI1, IFI27, IGFBP4, IGFBP5, IGFBP7, INMT, INSIG1, LDLR, LPP, LUM, MAP1B, MCAM, MFGE8, MGP, MGST1, MIF, MSMO1, MT-CO1, MT1E, MT1X, MT2A, MUSTN1, MVD, MYH11, MYL9, MYLK, NNMT, NR2F1, NR2F2, NR4A1, NUPR1, PDGFRA, PDGFRB, PDK4, PEBP1, PEG10, PLEKHA5, PLIN2, PSAP, PTMA, QPCT, RARRES2, RGS5, RORA, RPL41, S100A10, S100A6, SCARB1, SCD, SERPING1, SLC40A1, SNCG, SOD1, SOD2, SPARCL1, SQLE, STAR, STEAP4, SULT2A1, TAGLN, THBS1, TIMP3, TM7SF2, TPM1, TPM2, UGCG, VCAN, VIM, ZFP36L1
Column: 41588_2026_2737_MOESM4_ESM.xlsx-Supplementary_Table_1-Unnamed_1

Genes (21): CCN3, COL15A1, CYP11B1, CYP11B2, CYP17A1, CYP21A2, DCN, DHCR24, DLK1, FDX1, FDXR, HSD3B2, HSPD1, MT2A, MT3, NR4A1, PEBP1, QPCT, SCARB1, TIMP3, VCAN
Column: 41588_2026_2737_MOESM4_ESM.xlsx-Supplementary_Table_2-Unnamed_1

Genes (547): A4GALT, ABCA10, ABCB4, ABCB9, ABCC9, ABI3BP, ABR, ACAT2, ACLY, ACSL4, ACSM3, ACSS1, ACSS2, ACTA2, ACTN1, ADAM19, ADAMTS9, ADAMTSL4, ADCY6, ADGRE5, ADGRV1, ADSS1, AFG1L, AGT, ALKAL2, ALKBH1, ALKBH8, ALPL, ANK3, ANKEF1, ANKH, AP1S3, APAF1, APOC1, APOE, ARHGAP24, ARHGAP28, ARHGEF11, ARHGEF37, ARID3B, ARL10, ARL9, ASMTL, ATAD5, ATF7IP, ATP2A3, ATP2B3, ATP4A, ATP8A2, ATP8B4, ATP9A, AUTS2, B2M, B4GALT1, BACH1, BAG3, BCO2, BHMT2, BICD1, BKGD, BMP2K, BTBD7, C1GALT1C1, C1R, C1S, C1orf159, C3, C4B, C9orf72, CACNA1D, CACNB2, CADM1, CALN1, CBLL1, CCDC149, CCDC171, CCDC18, CCDC22, CCDC30, CCN3, CCN5, CD74, CDIN1, CEP128, CHN1, CLCN5, CMTR2, CNKSR3, COBLL1, COL15A1, COL4A2, CPB1, CPE, CPEB2, CPT1B, CREBBP, CREBRF, CREG1, CRELD2, CRYAB, CSRP2, CTNNBL1, CTSK, CYB5A, CYB5D1, CYB5R3, CYFIP2, CYP11A1, CYP11B1, CYP11B2, CYP17A1, CYP1B1, CYP21A2, CYP3A5, CYP51A1, CYRIA, CYSLTR2, DACH1, DCN, DHRS13, DIRAS3, DLG2, DLG4, DLK1, DNAJB4, DNAJC6, DNHD1, DOCK4, DOCK5, DOCK8, DPP4, DPYD, DPYSL3, DSC2, DST, DTWD1, DYNLT2, EBP, EEFSEC, EHD2, EML6, ENPP2, ENPP3, ENTPD7, ENTREP1, EPOR, EPS8, ERN1, ETNPPL, ETV1, ETV7, EVC, EXO5, FAABTP, FADS1, FAM124A, FAM171A1, FAXDC2, FBXO32, FBXO46, FBXW8, FCHSD1, FDFT1, FDPS, FDX1, FDXR, FGD4, FHIP1A, FHL2, FHOD1, FKBP5, FLNB, FMO5, FMR1, FOXN2, FOXO1, FOXO3, FRK, FRRS1, FRYL, FST, FTH1, FTL, FUT8, GBP2, GCOM1, GDF11, GDPD1, GJA1, GK5, GLCCI1, GPAM, GPC4, GPCPD1, GPRC5A, GPX4, GRB10, GRK3, GSTA1, GSTA3, GSTCD, GTF2IRD2B, H1-4, HACL1, HELZ2, HIC1, HLA-DMA, HLA-DMB, HLA-DPA1, HLA-DPB1, HLA-DQB1, HLA-DRA, HLA-DRB1, HMGCR, HMGCS1, HMOX1, HOPX, HS6ST3, HSD3B2, HSPD1, HSPE1, IDI1, IFI30, IFNGR2, IGFBP2, IHO1, IKBKE, IL15, IL17RE, IL6R, INPP5F, INSIG1, IPMK, IQCK, ITGA1, ITGA7, ITIH4, KANK1, KAZN, KCND3, KCNJ5, KHDRBS3, KIAA0040, KIF27, KLF15, KRABD2, LARP1B, LCLAT1, LDLR, LGALS3, LNX1, LPAR6, LRP1, LRRC75B, LSS, LUZP2, LYN, MAML2, MAN2B1, MAOA, MAP1LC3B2, MAP3K3, MAST3, MATN2, MBLAC1, MBOAT1, MC1R, MC2R, MCOLN2, METTL3, MFAP4, MGST1, MIF, MLH3, MMP14, MOB4, MPDU1, MSANTD3, MSMO1, MT1A, MT2A, MT3, MTFP1, MVD, MYL9, NAAA, NAALADL2, NABP1, NBPF26, NBPF9, NDUFAF5, NECTIN1, NFYB, NKX3-1, NMI, NMT2, NNMT, NPC1, NPIPB4, NR4A2, NRG4, NRIP3, NTN4, NUDT19, NUPR1, OAT, OXNAD1, OXR1, PAK1, PALLD, PALM2AKAP2, PARG, PCNX4, PCP4, PCSK5, PCSK7, PDE10A, PDGFA, PDK3, PDK4, PEBP1, PER3, PGM2L1, PGRMC1, PHF19, PHF7, PHLDA1, PHLDB2, PICK1, PINX1, PIP4K2A, PISD, PKDCC, PLB1, PLCE1, PLCL1, PLEKHA5, PLEKHN1, PLEKHO1, PLIN2, PLIN5, PLOD2, PLPP2, PLXNA1, POC1A, POLR3B, POP1, PPM1L, PPP1R12B, PPP1R18, PREX1, PRKCA, PRPF38B, PRPS2, PRRG1, PRRG4, PSPC1, PTGER3, PTPN3, PTPN7, PTPRF, PXYLP1, QTMAN, RAB23, RAD18, RAD51C, RAP2B, RARRES1, RARRES2, RASA2, RASAL1, RASAL2, RBM34, RBMS2, RBMS3, RELL1, RELL2, REXO5, RIC1, RLF, RNF122, RNF185, RORA, RRAS, RSAD2, RTN4RL1, RUNX1, RUNX1T1, RUNX2, RUSC2, S100A10, S100A6, SAAL1, SACS, SAMD13, SAMD3, SAMD4A, SASH1, SCARB1, SCD, SCN2A, SDHAF4, SEC24D, SEC61A2, SELENOP, SERF2, SERPINA3, SERPINB8, SERPINB9, SERTAD2, SESTD1, SGK1, SGPP2, SH2B3, SHH, SHMT1, SHPK, SHQ1, SHROOM3, SIK3, SIRT1, SIX4, SLC16A4, SLC25A45, SLC26A2, SLC27A2, SLC27A6, SLC2A1, SLC2A10, SLC40A1, SLC46A3, SLC67A2, SLC8A1, SLC9A8, SLITRK4, SMO, SMYD3, SOAT1, SOX13, SOX5, SPECC1, SPIN3, SPINDOC, SPSB1, SPTSSA, SQLE, SRBD1, SRGAP1, STAR, STARD4, STK39, STON1, SUSD1, SVIL, SYNE1, SYNE2, SZT2, TAF1A, TAMM41, TANC2, TAPBPL, TBC1D19, TCTN2, TDRD3, TEX30, THBS3, THPO, THSD7A, TIGD2, TIGD7, TIMP2, TIMP3, TJP2, TKFC, TM7SF2, TMEM117, TMEM131L, TMEM91, TMEM97, TMOD2, TMSB4X, TMTC1, TMX2, TNK2, TONSL, TRMT2B, TSNARE1, TSPAN12, TSPAN4, TTC7B, TTC9C, TTN, TXNDC16, UBE2D4, UCHL3, UGCG, USP53, VCAN, VMP1, VSNL1, VTN, WDPCP, WDR7, WDR70, WHR1, WNK3, WNT4, WTIP, XKR9, YAE1, YTHDC2, ZBED4, ZC2HC1A, ZDHHC18, ZDHHC3, ZFP28, ZFP82, ZNF135, ZNF174, ZNF184, ZNF200, ZNF253, ZNF277, ZNF30, ZNF34, ZNF341, ZNF396, ZNF417, ZNF438, ZNF440, ZNF445, ZNF500, ZNF532, ZNF570, ZNF638, ZNF660, ZNF665, ZNF691, ZNF70, ZNF707, ZNF711, ZNF763, ZNF764, ZNF852, ZNG1E, ZSWIM3, ZSWIM6
Column: 41588_2026_2737_MOESM4_ESM.xlsx-Supplementary_Table_3-Unnamed_1

Genes (200): ACTB, ACYP1, AKR1B1, ANAPC11, ANKRD36C, ANLN, ANP32B, ANP32E, AP2S1, APOC1, APOE, ARHGAP11A, ARL6IP1, ASPM, ATAD2, AURKB, B2M, BIRC5, BTG3, BUB3, C11orf96, C1R, C21orf58, C7, CALM2, CALM3, CARHSP1, CBX5, CCDC34, CCN3, CCNA2, CD74, CDCA3, CDCA5, CDK1, CDKN2C, CDKN3, CENPF, CENPM, CENPX, CEP152, CHCHD2, CKLF, CKS1B, CKS2, CLIC1, COMMD4, CSE1L, CST3, CUTA, CYP11B1, DBI, DDB2, DDT, DDX17, DEK, DEPDC1, DHFR, DLK1, DNAJC9, DTYMK, DUT, EZH2, FAM111A, FANCI, FEN1, FTH1, FTL, FUS, GCHFR, GSTA1, H1-10, H2AX, H2AZ1, H2AZ2, H3-3A, H4C3, HACD3, HELLS, HINT1, HLA-DPB1, HLA-DRA, HLA-DRB1, HMGB1, HMGB2, HMGN1, HMGN2, HMMR, HNRNPA2B1, HNRNPH1, HP1BP3, HSD3B2, HSP90AA1, HSPD1, ILF3, IMMT, ITGB3BP, JPT1, JUN, KCTD3, KIF11, KIF20B, KIF22, KIF23, KNL1, KPNA2, LMF2, LSM3, LSM4, MACROH2A1, MAD2L1, MCM7, MGP, MIS18BP1, MKI67, MPC2, MT-ND5, MT1X, MXD3, MZT2B, NASP, NSD2, NUCB2, NUCKS1, NUPR1, NUSAP1, PBK, PCLAF, PCNA, PEG10, PFN1, PIGX, PLP2, POMP, PPIA, PPP1CC, PRC1, PRDX2, PRTFDC1, PSIP1, PTGES3, PTMA, PTTG1, RAD21, RAN, RANBP1, RBP1, RGS5, RHEB, RPA3, RRM1, RRM2, S100A10, S100A6, SAC3D1, SAE1, SIVA1, SKA2, SLPI, SMC1A, SMC2, SMC3, SMC4, SNRPB, SNRPG, SPAG5, SRP9, SRSF3, STEAP4, STMN1, SUMO2, SYNE2, TACC3, TFPI2, TK1, TMBIM6, TMEM106C, TMPO, TOP2A, TPX2, TSPAN12, TUBA1B, TUBA1C, TUBB, TUBB4B, TUBG1, TYMS, UBB, UBE2C, UBE2S, UBE2T, USP53, VIM, XRCC5, XRCC6, YBX1, YWHAQ, ZDHHC12, ZNF367, ZWINT
Column: 41588_2026_2737_MOESM4_ESM.xlsx-Supplementary_Table_4-Unnamed_1

Genes (1282): A2M, AAMDC, AASDHPPT, AATF, ABCD4, ACADM, ACAT2, ACBD5, ACSS2, ACTA2, ACTB, ACTG1, ACTN1, ACVR2B, ADAM12, ADAM33, ADAMTS1, ADAMTS19, ADAMTSL4, ADAR, ADD3, ADGRV1, ADNP, ADPGK, AEBP1, AFF1, AFF4, AGGF1, AHNAK, AK6, AKAP12, AKAP17A, AKAP9, AKR1B1, ALAS1, ALCAM, ALDH3A2, ALDOA, AMFR, ANAPC13, ANKRD11, ANKRD17, ANKRD26, ANKS6, ANP32B, ANXA1, ANXA2, ANXA7, AP2A2, AP3S1, APLP2, APOA1, APOC1, APOE, APP, ARCN1, ARHGEF12, ARID1B, ARID4B, ARL6IP1, ARMC1, ARPP19, ASAP1, ASB4, ASPH, ASPM, ASPSCR1, ASXL1, ATF5, ATG4B, ATG4D, ATM, ATN1, ATP1A1, ATP1B1, ATP2B1, ATP5F1E, ATP5MK, ATP5PF, ATP6V0B, ATXN2, ATXN7L3B, AVL9, AVPI1, AZIN1, B3GALNT2, B3GNT2, BAG2, BAMBI, BAZ2B, BBX, BCAR1, BCCIP, BCKDK, BCLAF1, BCO2, BDP1, BEX1, BEX3, BGN, BIRC5, BIRC6, BIRC7, BLOC1S6, BLTP2, BMP1, BNC2, BNIP3, BOC, BPHL, BPTF, BRCA2, BRD8, BRD9, BRI3BP, BRIX1, BRWD1, BTBD2, BTG2, C12orf43, C12orf57, C1QTNF2, C1R, C1S, C21orf58, C6orf62, C7, CADM1, CALD1, CALM1, CALM2, CALN1, CALU, CAMSAP2, CAND1, CANX, CAPG, CAPRIN1, CASC3, CAVIN1, CBLN4, CBX3, CBX5, CCAR1, CCDC117, CCDC141, CCDC174, CCDC186, CCDC3, CCDC34, CCDC47, CCDC66, CCDC80, CCN3, CCNB1, CCNB2, CCNL1, CCT3, CCT7, CCZ1, CD248, CD46, CD55, CD63, CD81, CD83, CD99, CDC27, CDC42BPB, CDC42EP3, CDC42EP5, CDH11, CDH2, CDK1, CDK12, CDK19, CDK5RAP2, CDK6, CDKAL1, CDKN3, CEBPD, CEBPZ, CELF1, CELF2, CENPE, CENPF, CENPM, CEP350, CEP63, CERCAM, CERT1, CFDP1, CFH, CFL2, CHCHD2, CHD1, CHD2, CHD9, CHERP, CHORDC1, CHST2, CHSY1, CIB2, CIMIP2B, CIPC, CIRBP, CISD2, CKAP2, CKAP4, CKAP5, CKS1B, CLASRP, CLDN1, CLDN11, CLDN12, CLINT1, CLTC, CLU, CMTM4, CMTM8, CNN2, CNOT2, CNOT3, CNOT7, CNTFR, CNTN4, CNTRL, COA8, COIL, COL11A1, COL12A1, COL14A1, COL15A1, COL16A1, COL1A1, COL1A2, COL21A1, COL3A1, COL4A1, COL4A2, COL5A1, COL5A2, COL6A1, COL6A2, COL6A3, COL9A3, COLEC11, COMMD4, COPB2, COPZ2, COQ10B, COQ5, COTL1, COX6C, COX7A2, COX8A, COXFA4L2, CPE, CPEB4, CPM, CPSF3, CPT2, CRABP2, CREB3L1, CREB5, CRLS1, CSRP1, CST3, CSTPP1, CTNNA1, CTNNB1, CTSB, CTSC, CTSL, CXCL12, CXCR4, CYB5A, CYBA, CYGB, CYP11A1, CYP11B1, CYP17A1, CYP21A2, CYRIB, DAB2, DARS1, DCAF5, DCAF7, DCN, DCP2, DDAH2, DDR2, DDX21, DDX24, DDX39B, DDX3X, DDX42, DDX6, DECR1, DEK, DHCR24, DHCR7, DHRS3, DHX15, DHX16, DHX40, DHX9, DICER1, DIP2A, DKK3, DLK1, DNAJA2, DNAJB11, DNAJC12, DNAJC25, DNM1L, DNM2, DNM3, DOCK11, DPYSL2, DRC9, DSEL, DST, DTYMK, DUSP16, DYNC1H1, DYNC2I1, DZIP3, EBP, ECHDC1, ECPAS, ECT2, EDNRA, EEA1, EFEMP2, EFNB1, EGFR, EIF1AX, EIF2AK2, EIF3A, EIF3J, EIF4A1, EIF4B, EIF4G2, EIF5, EIF5B, ELN, ELP1, EMCN, EMILIN1, EMILIN2, EMP1, EMP2, EMP3, ENO1, ENY2, EP300, EPB41L1, EPB41L2, EPS8, ERBB2, ERBIN, ERC1, ERG28, ETV1, ETV5, EXOC4, EXOSC6, F10, FADS1, FADS2, FAF2, FAM162A, FAM193A, FAM199X, FAP, FASN, FAT4, FBLIM1, FBLN1, FBLN2, FBLN5, FBN1, FBN2, FCGRT, FDFT1, FDPS, FDX1, FERMT2, FGFR1, FHL1, FKBP1A, FKBP5, FLNA, FLRT2, FMOD, FN1, FNBP4, FNIP1, FOS, FOSB, FOXM1, FREM1, FRMD4A, FSTL1, FTH1, FTL, FUNDC1, FUS, FXR1, FXYD1, FXYD6, FZD1, FZD4, FZD5, G3BP2, GABARAPL1, GADD45A, GAK, GALNT13, GANAB, GAPDH, GAS1, GASK1B, GCFC2, GFPT1, GGH, GGT5, GINM1, GJC1, GLRX, GLRX5, GLS, GMCL1, GMFB, GMPS, GNAI1, GNAS, GOLGA4, GOLGB1, GOLIM4, GOLM1, GON7, GORASP2, GOSR1, GPATCH11, GPC3, GPSM2, GPX8, GRAMD1B, GRB14, GRB2, GRPEL2, GRSF1, GSTA1, GSTA4, GSTO2, GSTP1, GTF2I, GTPBP4, GTPBP8, GTSE1, GUCY1A1, H1-10, H1-4, H2AC25, H2AX, H2AZ1, H2AZ2, H3-3A, HACD3, HADHB, HAUS6, HCFC1, HCFC1R1, HDGF, HECTD2, HECTD4, HELZ, HES4, HEY1, HIC1, HIF1A, HLA-A, HLA-B, HLCS, HMG20A, HMGB1, HMGB2, HMGCR, HMGCS1, HMGN1, HMGN2, HMGN5, HMMR, HNRNPA2B1, HNRNPD, HNRNPDL, HNRNPH1, HNRNPH2, HNRNPH3, HNRNPK, HNRNPL, HNRNPM, HNRNPR, HNRNPU, HOMER3, HOPX, HP1BP3, HPGD, HSD3B2, HSDL1, HSF2, HSP90AA1, HSP90B1, HSPA13, HSPA1A, HSPA4, HSPA9, HSPD1, HSPE1, HSPH1, HUWE1, IARS2, ICE1, ICE2, ID1, ID3, IDI1, IDS, IFITM2, IFITM3, IFNAR1, IGF1R, IGF2BP3, IGFBP4, IGFBP5, IGFBP6, IGFBP7, IKZF5, IL6ST, ILF3, INHA, INSIG1, INSR, INTS6L, IPO7, IPO9, IREB2, IRS2, ISLR, ITGA1, ITGA8, ITGAV, ITGB1, ITM2A, ITM2B, ITM2C, ITPR2, JADE1, JMJD1C, JMY, JUND, KALRN, KANK2, KCNJ8, KCNK1, KCNK3, KCTD12, KCTD3, KDELR2, KDELR3, KDM2A, KDM3A, KIAA1586, KIF14, KIF16B, KIF1B, KIF20B, KIF3A, KIF4A, KIN, KLF4, KLF5, KLF6, KLHDC8B, KLHL28, KMT2A, KMT2E, KPNA3, KPNB1, KTN1, LAMA4, LAMP2, LARP4, LARP4B, LATS1, LBR, LDB2, LDHA, LDLR, LEF1, LEMD2, LGALS1, LGALS3, LHFPL6, LIFR, LIN7C, LITAF, LMNB1, LOX, LOXL1, LPGAT1, LRBA, LRP1, LRPPRC, LRRC17, LRRC32, LRRFIP1, LRRN3, LSM11, LSM12, LSM14A, LSM4, LSS, LTBP1, LTBP3, LTBP4, LUM, LUZP1, LUZP2, LY6E, LYPLA1, LYSET, MACF1, MAD2L1, MAF, MAGED2, MAGEF1, MAN2A1, MAP1B, MAP3K1, MAP3K5, MAP3K7, MAPK6, MARCHF7, MARCKS, MARCKSL1, MATN2, MBD3, MBD5, MBNL2, MC2R, MCC, MCF2, MCM5, MDFI, MDFIC, MDH2, ME2, MED13L, MED16, MED25, MED29, MEF2A, MEF2C, MEIS1, MEIS2, MEST, METAP2, METTL9, MFAP2, MFAP4, MGARP, MGAT2, MGP, MGST1, MIB1, MID1IP1, MIER1, MKI67, MLEC, MLXIP, MMAB, MME, MMP14, MMP15, MMP2, MMP23B, MMS19, MND1, MOB1A, MOB4, MON2, MPPED2, MPST, MRAP, MRC2, MRPL42, MRPL44, MRPL9, MRPS2, MSANTD4, MSH6, MSL3, MSMO1, MT-ATP6, MT-CO1, MT-CO2, MT-CO3, MT-ND1, MT-ND3, MT2A, MT3, MTF2, MTIF2, MVD, MVK, MXRA5, MYH10, MYL12A, MYL9, MYO6, MZT1, MZT2A, MZT2B, NAA35, NAMPT, NAP1L4, NARS1, NASP, NBR1, NCAPD2, NCAPG2, NCKAP5L, NCOA2, NDUFB2, NDUFB4, NDUFC1, NDUFS1, NEK7, NELFCD, NEMF, NENF, NFIA, NFIB, NFIX, NHERF2, NID1, NIN, NIT2, NKTR, NMT1, NOB1, NOC3L, NOL10, NOP10, NOP56, NOTCH3, NPC2, NPDC1, NPR3, NPRL3, NR2F1, NR2F2, NR3C1, NR5A1, NRCAM, NRK, NSA2, NSDHL, NUCKS1, NUCLEOLIN, NUDT16, NUDT4, NUP58, NUP85, NUPR1, ODF2L, ODR4, OGN, OLFML1, OLFML3, OPA1, OS9, OSR1, OTUD4, P3H2, P3H3, P4HB, PABPC1, PAFAH1B2, PAK1, PAK2, PALM, PAMR1, PANK3, PAPOLA, PAPSS2, PAXBP1, PBK, PCDH18, PCDH7, PCDH9, PCLAF, PCM1, PCNP, PCNX3, PCOLCE, PDE5A, PDGFD, PDGFRA, PDGFRB, PDGFRL, PDLIM1, PDLIM2, PDLIM7, PDS5A, PDXDC1, PDZD8, PEBP1, PEG10, PEG3, PELP1, PGK1, PGRMC1, PGRMC2, PHACTR2, PHF10, PHF19, PHF23, PHF3, PHIP, PHYH, PIAS2, PIEZO2, PIK3C3, PIK3R1, PILRB, PKDCC, PLAC9, PLAT, PLCG2, PLEKHB2, PLPP3, PLSCR1, PMP22, PMPCB, PNN, POGLUT3, POLE3, POLR1G, POLR2B, POLR3A, POM121, POMC, POR, POSTN, POU2F1, PPAT, PPCS, PPDPF, PPHLN1, PPIC, PPIF, PPIG, PPIL1, PPME1, PPP1CC, PPP1R12A, PPP1R13B, PPP1R15B, PPP2R1A, PPP2R5C, PRC1, PRDM2, PRDX1, PRDX2, PRDX3, PRDX4, PRDX5, PRELP, PRICKLE1, PRKAR1A, PRKRIP1, PRP4K, PRPF38B, PRPF40A, PRR11, PRR14L, PRRC2A, PRRC2C, PRRX1, PRSS23, PRSS35, PSD3, PSIP1, PSKH1, PSMA7, PTBP3, PTGFRN, PTGIS, PTH1R, PTMA, PTMS, PTN, PTP4A1, PTPN13, PTPRD, PTTG1, PUS7L, PXDN, PXMP4, PYCR1, QKI, QSER1, QTRT2, RABAC1, RABGGTB, RABL3, RAD21, RALGAPA1, RAMP2, RANGAP1, RBBP4, RBBP7, RBM10, RBM12, RBM17, RBM28, RBM33, RBM39, RBM4, RBMS1, RBMS3, RBMX, RBP1, RBPMS, RCBTB1, RCC1L, RCN1, RCN2, RCN3, RDX, RERE, REV1, REV3L, REXO1, REXO4, RFC1, RFK, RGCC, RGS4, RHBDD2, RIF1, RIOK1, RLF, RNF10, RNF146, RNF4, RNPS1, ROCK1, ROR1, RPA3, RPF2, RPL39, RPS26, RPS6KB1, RPS8, RRBP1, RRP8, RSPO3, RSPRY1, RTN3, RUNX1T1, RYBP, S100A10, S100A11, S100A6, SAFB2, SAR1A, SC5D, SCAF11, SCAP, SCARA3, SCARB1, SCARB2, SCD, SCOC, SDAD1, SDC2, SEC23IP, SECISBP2L, SELENOM, SELENOW, SEMA3C, SEMA3D, SEMA5A, SEPTIN11, SEPTIN7, SEPTIN9, SERBP1, SERF2, SERINC5, SERP1, SERPINE2, SERPINF1, SERPING1, SERPINH1, SET, SETD2, SETD5, SF3B5, SFPQ, SFRP1, SFRP2, SGCE, SGTA, SH3BP5, SHLD2, SHOC2, SHPRH, SKAP2, SKP1, SLC12A2, SLC20A1, SLC26A2, SLC35B1, SLC38A2, SLC39A14, SLC5A3, SLC9D1, SLIT3, SLMAP, SMAD4, SMARCA1, SMARCA2, SMARCA4, SMARCA5, SMARCAD1, SMARCC1, SMC3, SMC4, SMCHD1, SMG1, SMOC2, SMTN, SMURF2, SNAI2, SNCG, SNRPB, SNRPB2, SNRPD1, SNUPN, SNX1, SOAT1, SOD1, SORBS2, SOX4, SPAG5, SPARC, SPARCL1, SPATS2L, SPCS2, SPEN, SPON2, SPRY1, SPTAN1, SPTLC2, SPTSSA, SQLE, SREK1, SRI, SRPX, SRRM1, SRSF10, SRSF3, SRSF5, SRSF7, SSR1, SSRP1, ST3GAL6, STAR, STEAP2, STK17B, STMN1, STXBP5, SUGP1, SUGP2, SUGT1, SULF2, SULT1E1, SULT2A1, SUPT6H, SUPT7L, SURF6, SVIL, SYCE1L, SYN1, SYNE1, TACC3, TAF1D, TAF7, TAGLN, TAGLN2, TAPBP, TASOR, TAX1BP1, TBC1D14, TBC1D4, TBC1D8B, TBX3, TCERG1, TCF21, TCN2, TCTN1, TCTN3, TECR, TESK1, TET2, TFPI, TFRC, TGFB1I1, TGFBI, TGFBR3, TH, THAP4, THUMPD1, THUMPD2, THY1, TIMCC, TIMP1, TIMP2, TIMP3, TLK1, TLN1, TM4SF1, TM7SF2, TMA16, TMED3, TMED4, TMEM106C, TMEM120B, TMEM123, TMEM170A, TMEM209, TMEM245, TMEM263, TMEM41A, TMEM47, TMEM97, TMPO, TMSB10, TMSB4X, TNNI3, TNRC6B, TOMM34, TOP1, TOP2A, TOP2B, TOPORS, TOR1AIP2, TPM1, TPM3, TPM4, TPX2, TRA2A, TRIM27, TRIM33, TRIO, TRNAU1AP, TRNT1, TSHZ2, TSPAN12, TSPAN13, TSPAN14, TSPAN4, TSPYL1, TSPYL4, TSR1, TTC1, TUBA1A, TUBB, TWF1, TWIST2, TXN, TXN2, TXNDC12, TXNIP, TXNRD2, TYMS, TYW3, UACA, UBA2, UBA5, UBE2C, UBE2K, UBE2S, UBE3A, UBFD1, UBL3, UBR1, UBR2, UBXN7, UCHL1, UCHL5, UGCG, UHMK1, UHRF2, UPF2, UPF3A, UQCR11, UQCRC2, UQCRQ, USP10, USP28, USP36, USP38, USP48, USP7, VASN, VCAN, VCL, VIM, VPS26A, VPS35L, VPS4A, WASHC4, WBP11, WDFY2, WDR35, WDR75, WDR82, XPA, XPO4, XPO6, XRCC4, XRCC6, XRN2, YAF2, YBX3, YES1, YME1L1, YWHAB, YWHAG, YWHAH, YY1, ZBED5, ZBTB7A, ZC3H7A, ZCCHC14, ZCCHC8, ZDBF2, ZEB2, ZFHX3, ZFHX4, ZFP36L1, ZFPM2, ZFX, ZKSCAN1, ZMYND11, ZNF106, ZNF207, ZNF280D, ZNF292, ZNF318, ZNF503, ZNF518A, ZNF584, ZNF593, ZNF622, ZNF652, ZNF711, ZNF830, ZNF836, ZNFX1, ZNG1E, ZNRF3, ZRANB1, ZRANB2, ZWINT, ZYX
Column: 41588_2026_2737_MOESM4_ESM.xlsx-Supplementary_Table_5-Unnamed_1

Genes (457): ABCC9, ABTB2, ACAT2, ACSM3, ACSS2, ADAM12, ADAMTS19, ADAMTS9, ADD3, ADGRF5, ADGRL2, AFF3, AFG2A, AGAP1, AHCYL2, AKAP12, ALCAM, ALDH1A2, ANKRD36, ANLN, APBA1, APBB2, APOLD1, ARGLU1, ARHGAP10, ARHGAP11B, ARHGAP24, ARHGAP6, ARHGEF17, ARHGEF35, ASPM, ATAD2, ATAD5, ATP8B1, ATRNL1, ATXN1, BBX, BGN, BICC1, BNC2, BOC, BRCA1, BRCA2, BRIP1, BUB1, BUB1B, C21orf58, C7, CACNA1C, CACNA1D, CACNB2, CADM1, CADPS2, CALD1, CALN1, CAMK1D, CBLB, CCBE1, CCDC102B, CCDC14, CCDC141, CCDC150, CCDC18, CDC25C, CDC42BPA, CDH11, CDH2, CDH9, CDK1, CDK14, CDK5RAP2, CDK6, CDON, CELF2, CENPE, CENPF, CENPI, CENPK, CENPP, CEP128, CEP152, CEP295, CHN2, CIMIP2B, CIP2A, CIT, CKAP2L, CNTN4, CNTN5, COL12A1, COL14A1, COL15A1, COL16A1, COL1A1, COL1A2, COL21A1, COL3A1, COL4A1, COL4A2, COL4A5, COL5A1, COL5A2, COL6A2, COL6A3, COL9A2, CPED1, CRACD, CREB5, CTNNA3, CTNNAL1, CXCL12, CYP11A1, CYP11B1, CYP17A1, CYP21A2, DACH1, DACH2, DAPK1, DCLK1, DCN, DDX11, DENND2A, DENND5B, DEPDC1B, DGKB, DGKH, DHCR24, DHX32, DIAPH3, DLC1, DLG2, DMD, DNA2, DNM3, DOCK1, DOCK11, DOK5, DPYD, DTL, EBF1, EBF2, ECT2, EDNRA, EFNA5, EGFR, EHBP1, EMCN, ENOX1, ENPP3, EPB41L2, EPS8, ETV1, EXT1, EXTL3, EZH2, FANCA, FANCD2, FANCI, FANK1, FAT4, FBN1, FBN2, FBXL7, FDFT1, FDPS, FDX1, FERMT2, FGF12, FGFR1, FHIT, FILIP1, FKBP5, FLRT2, FN1, FOXP2, FREM1, FRMD4A, FRMD5, FUS, GABRG3, GALNT13, GALNT17, GINS1, GLI2, GLI3, GMDS, GOLM2, GPC3, GPC6, GRB14, GRK5, GRM7, GTSE1, GUCY1A1, GUCY1A2, HECW2, HELLS, HMGA2, HMGCR, HMGCS1, HPGD, HS3ST3A1, IDI1, IGF1R, IGFBP7, IL1RAPL1, INPP4B, INSR, ITGA1, ITGA8, ITGA9, ITPR1, JAKMIP2, KANK1, KAZN, KCND2, KCNIP1, KCNT2, KIAA1217, KIF11, KIF14, KIF15, KIF18A, KIF18B, KIF20B, KIF23, KIF4A, KLF12, KNL1, KNTC1, KYNU, LAMC3, LDB2, LDLR, LEF1, LHFPL6, LIFR, LIMCH1, LMNB1, LPIN1, LPP, LRMDA, LRRC4C, LRRC7, LSS, LUZP2, MAGI2, MAML2, MAML3, MAP4K4, MAPK4, MCC, MED12L, MED13L, MEF2C, MEIS1, MEIS2, MELK, METTL9, MGAT4C, MID1, MIS18BP1, MMP16, MMS22L, MND1, MPDZ, MPHOSPH9, MPPED2, MSI2, MSMO1, MVD, MYO10, MYO1B, MYO9A, NAALADL2, NALF1, NASP, NCALD, NCAM1, NCAPD2, NCAPD3, NCAPG, NCAPG2, NDC80, NEIL3, NEO1, NFE2L3, NFIA, NFIB, NHSL1, NID1, NLGN1, NLK, NOTCH2, NPC1, NR2F1, NR2F2, NRCAM, NRG3, NRK, NRXN1, NSD2, NTNG1, NUF2, NUSAP1, OCA2, P3H2, PAG1, PAPSS2, PARVA, PBX3, PCDH15, PCDH7, PCDH9, PDE10A, PDE3A, PDE4D, PDE5A, PDGFD, PDGFRB, PDS5B, PDZRN3, PHACTR2, PHLPP1, PIEZO2, PIK3R1, PKIA, PLCB1, PLCL1, PLEKHA5, PLEKHA6, PLXDC2, POLA1, POLQ, POR, POSTN, PPFIBP1, PPM1E, PPP1R12A, PRC1, PRICKLE1, PRICKLE2, PRIM2, PRKCA, PRKD1, PRKG1, PRRX1, PRSS23, PSD3, PTCH1, PTGIS, PTH1R, PTPN12, PTPRD, PTPRG, PXDN, RACGAP1, RAD18, RAD51B, RALYL, RAPGEF5, RAPH1, RARB, RASSF3, RBL1, RBM47, RBMS1, RBMS3, RBPMS, RFC3, RGL3, ROBO1, ROBO2, ROR1, ROR2, RORA, RPL41, RSPO3, RUNX1T1, SCAP, SCAPER, SCARB1, SCLT1, SCMH1, SEMA3D, SEMA5A, SEPTIN11, SEPTIN7, SETBP1, SGIP1, SGK1, SGMS1, SH3BP5, SIPA1L1, SKA2, SLC24A3, SLC8A1, SLC9A9, SLF2, SLIT2, SLIT3, SMC4, SMOC2, SNTG1, SORBS1, SPATS2L, SPC25, SPRED2, SQLE, SQSTM1, SSBP2, ST6GALNAC3, STAR, STARD13, STIL, STK39, SULT1E1, SULT2A1, SVIL, SYNE1, SYT1, TACC3, TBC1D4, TCF7L1, TEAD1, TFPI, TIMP3, TLN2, TMPO, TMTC2, TOP2A, TPM1, TPM4, TPX2, TRABD2B, TRERF1, TSHZ2, TTN, UACA, UBE2E2, UBE2H, UCHL1, UGCG, UVRAG, VCAN, VCL, VIM, VRK1, WWOX, ZBTB20, ZBTB46, ZBTB7C, ZEB1, ZEB2, ZFPM2, ZGRF1, ZNRF3
Column: 41588_2026_2737_MOESM4_ESM.xlsx-Supplementary_Table_6-Unnamed_1

Paper: PMC13553300
